Gene lists read by software from the paper's tables and supplementary files (Rummagene). Names were converted to human gene symbols, whatever the organism studied; row order is not kept.

Genes (6): HMGCR GAPDH DHCR24 PCSK9 SCD PRODH
Column: nutrients-16-03999.nxml-Table_1-Gene_Symbol

Paper: PMC11643705
